Paper: PMC6067744
Gene lists read by software from the paper's tables and supplementary files (Rummagene). Names were converted to human gene symbols, whatever the organism studied; row order is not kept.

Column: pcbi.1006279.s004.csv--x
Caption: also smaller than -1. This results in a list of 814 potential essential genes (**S1 Table**)  Essential genes.List of 814 essential genes.(CSV)  Click here for additional data file
Genes (808): AAMP, AARS1, AATF, ACIN1, ACLY, ACO2, ACTL6A, ACTR8, ADSL, ADSS2, AFG2A, AFG2B, AFG3L2, AIRIM, ALG11, ALG2, ALYREF, ANAPC11, ANAPC2, ANAPC4, AP2S1, AQR, ARCN1, ARL2, ARMC7, ARPC4, ATP2A2, ATP5F1A, ATP5F1D, ATP5MF-PTCD1, ATP6AP1, ATP6V0B, ATP6V0C, ATP6V1A, ATP6V1B2, ATP6V1D, ATR, AURKA, AURKAIP1, AURKB, BANF1, BIRC5, BMS1, BRF2, BUB3, BUD23, BUD31, BYSL, CAPZB, CARS1, CARS2, CCDC86, CCNA2, CCNH, CCT2, CCT3, CCT4, CCT5, CCT7, CCT8, CDC123, CDC16, CDC20, CDC23, CDC45, CDC5L, CDC6, CDC73, CDK1, CDK9, CDT1, CEBPZ, CENATAC, CENPA, CENPI, CENPM, CFAP298, CFL1, CHAF1A, CHD4, CHEK1, CHKA, CHMP2A, CIAO1, CIAO2B, CIAO3, CINP, CKAP5, CLASRP, CLP1, CLTC, COA5, COASY, COG4, COPA, COPB1, COPB2, COPE, COPZ1, COQ4, COX15, COX17, COX4I1, COX5B, COX7C, CPSF1, CPSF2, CSE1L, CSNK2B, CTPS1, CYCS, DAD1, DAP3, DARS1, DBR1, DCTN2, DCTN5, DDB1, DDOST, DDX10, DDX18, DDX20, DDX21, DDX23, DDX24, DDX41, DDX46, DDX47, DDX49, DDX51, DDX54, DDX56, DGCR8, DHDDS, DHFR, DHODH, DHX15, DHX16, DHX30, DHX38, DHX8, DHX9, DIMT1, DIS3, DKC1, DLST, DNAJA3, DNAJC17, DNLZ, DNM1L, DNM2, DNMT1, DOHH, DOLK, DONSON, DPAGT1, DPH3, DTL, DTYMK, DYNC1H1, EARS2, EBNA1BP2, ECD, ECT2, EEF1A1, EEF1G, EEF2, EFTUD2, EIF1AD, EIF2B1, EIF2B2, EIF2B3, EIF2B4, EIF2S1, EIF2S2, EIF3A, EIF3C, EIF3CL, EIF3D, EIF3G, EIF3I, EIF3L, EIF4A1, EIF4A3, EIF4G1, EIF5B, EIF6, ELAC2, ELL, EMC7, ENO1, EP300, ERCC2, ERCC3, ESPL1, ESS2, ETF1, EXOSC2, EXOSC4, EXOSC5, EXOSC6, EXOSC7, EXOSC8, FAM50A, FARS2, FARSA, FARSB, FAU, FDPS, FIP1L1, FNTB, FTSJ3, GABPB1, GADD45GIP1, GAPDH, GART, GEMIN4, GEMIN5, GFPT1, GGPS1, GINS1, GINS2, GINS3, GLE1, GMPPB, GMPS, GNB1L, GNL3L, GOLGA6L1, GOSR2, GPKOW, GPN1, GPN2, GPN3, GPS1, GRPEL1, GRWD1, GSPT1, GTF2B, GTF2E1, GTF2H3, GTF2H4, GTF3A, GTF3C1, GTF3C2, GTPBP4, GUK1, H2AC18, H2AC19, H2BC18, H3C13, HARS1, HARS2, HAUS1, HAUS5, HAUS8, HDAC3, HEATR1, HINFP, HMGCR, HMGCS1, HNRNPC, HNRNPK, HNRNPL, HNRNPU, HSD17B10, HSPA5, HSPA9, HSPD1, HSPE1, HYOU1, IARS1, IARS2, IMP3, IMP4, INO80, INTS1, INTS11, INTS13, INTS3, INTS4, INTS5, INTS8, INTS9, IPO13, ISCU, ISG20L2, KANSL2, KANSL3, KARS1, KAT5, KIF11, KIF23, KIN, KPNB1, KRI1, LARS1, LARS2, LAS1L, LENG8, LIG1, LRPPRC, LRR1, LSM2, LSM3, LSM7, LTO1, LTV1, MAGOH, MAK16, MARS2, MASTL, MAT2A, MAU2, MCM2, MCM3, MCM3AP, MCM4, MCM6, MCM7, MDN1, MED11, MED17, MED20, MED30, MED8, MEPCE, METTL16, METTL17, MFAP1, MMGT1, MMS22L, MNAT1, MPHOSPH10, MRPL10, MRPL12, MRPL16, MRPL17, MRPL21, MRPL28, MRPL3, MRPL33, MRPL34, MRPL38, MRPL39, MRPL4, MRPL41, MRPL45, MRPL46, MRPL51, MRPL53, MRPL57, MRPS14, MRPS15, MRPS16, MRPS18A, MRPS2, MRPS22, MRPS24, MRPS25, MRPS35, MRPS5, MRPS6, MTG2, MTOR, MTPAP, MVD, MVK, MYBBP1A, MYC, MYH9, NAA10, NAA25, NAMPT, NAPA, NARS1, NARS2, NAT10, NCAPD2, NCAPH, NCBP1, NCBP2, NDC80, NDUFA13, NDUFAB1, NEDD8, NELFB, NFS1, NGDN, NHP2, NIP7, NLE1, NOC2L, NOC4L, NOL10, NOL11, NOL12, NOL6, NOL8, NOL9, NOP16, NOP2, NOP58, NOP9, NPIPB5, NRDE2, NSA2, NSF, NSL1, NSMCE3, NUBP1, NUDC, NUDCD3, NUDT21, NUF2, NUP133, NUP155, NUP160, NUP188, NUP214, NUP62, NUP85, NUP93, NUP98, NUS1, NVL, OGDH, ORC3, OSBP, OSGEP, PABPN1, PAFAH1B1, PAK1IP1, PAM16, PCNA, PDCD11, PES1, PFAS, PFDN2, PGAM1, PGD, PHB1, PHB2, PHF5A, PKMYT1, PLK1, PMF1, PMPCB, POLA1, POLA2, POLD2, POLE, POLE2, POLR1A, POLR1B, POLR1C, POLR1F, POLR2A, POLR2B, POLR2C, POLR2D, POLR2F, POLR2G, POLR2H, POLR2I, POLR2J, POLR2J2, POLR2J3, POLR2L, POLR3A, POLR3C, POLR3E, POLR3H, POP1, POP4, PPA1, PPAN, PPAN-P2RY11, PPAT, PPIE, PPIL2, PPP1CB, PPP2CA, PPP4C, PRELID1, PRIM1, PRMT1, PRMT5, PRORP, PRPF19, PRPF31, PRPF38B, PRPF4, PRPF6, PRPF8, PSMA1, PSMA2, PSMA3, PSMA6, PSMA7, PSMB1, PSMB2, PSMB3, PSMB4, PSMB7, PSMC2, PSMC3, PSMC4, PSMC5, PSMD1, PSMD12, PSMD13, PSMD14, PSMD2, PSMD3, PSMD4, PSMD6, PSMD7, PSMG3, PTCD1, PTPMT1, PUF60, PWP1, PWP2, RABGGTA, RABGGTB, RACGAP1, RACK1, RAD21, RAD51, RAD51C, RAE1, RAN, RANGAP1, RARS1, RARS2, RBBP5, RBBP6, RBM19, RBM25, RBM39, RBM8A, RBMX, RBX1, RCC1, RCL1, RFC2, RFC3, RFC4, RFC5, RFK, RFT1, RHEB, RIOK1, RMP64, RNGTT, RNPC3, RPA1, RPAP1, RPL10, RPL10A, RPL11, RPL12, RPL13, RPL13A, RPL14, RPL15, RPL18, RPL18A, RPL23, RPL23A, RPL24, RPL26, RPL27, RPL27A, RPL3, RPL30, RPL31, RPL32, RPL34, RPL35, RPL35A, RPL36, RPL37, RPL37A, RPL38, RPL4, RPL5, RPL6, RPL7, RPL7A, RPL7L1, RPL8, RPL9, RPLP0, RPN1, RPP14, RPP21, RPP30, RPS10, RPS11, RPS12, RPS13, RPS14, RPS15, RPS15A, RPS16, RPS17, RPS18, RPS19, RPS2, RPS21, RPS23, RPS25, RPS27A, RPS28, RPS3, RPS3A, RPS4X, RPS5, RPS6, RPS7, RPS8, RPS9, RPSA, RPTOR, RRM1, RRM2, RRN3, RSL24D1, RTF2, RUVBL1, RUVBL2, SACM1L, SAE1, SAMM50, SAP30BP, SART1, SART3, SDAD1, SDHA, SDHB, SEC13, SEC61A1, SF1, SF3A1, SF3A2, SF3A3, SF3B2, SF3B3, SF3B4, SFPQ, SIN3A, SKIC8, SLC20A1, SLC7A6OS, SMARCA4, SMARCB1, SMC1A, SMC2, SMC3, SMC4, SMG1, SMG5, SMG6, SMN1, SMN2, SMU1, SNAPC4, SNAPC5, SNIP1, SNRNP200, SNRNP25, SNRPD1, SNRPD2, SNRPD3, SNRPE, SNRPF, SNU13, SON, SPC24, SPC25, SPOUT1, SRBD1, SRCAP, SRRM1, SRRT, SRSF1, SRSF2, SRSF3, SRSF7, SSU72, SUGP1, SUPT5H, SUPT6H, TAF10, TAF1C, TAF6, TAF6L, TANGO6, TARS1, TARS2, TBC1D3, TBC1D3B, TBC1D3C, TBC1D3F, TBCB, TBCC, TBCD, TBL3, TCP1, TELO2, TERF2, TFIP11, TFRC, THOC2, THOC5, THOC7, TICRR, TIMELESS, TIMM10, TIMM13, TIMM23, TIMM44, TMX2, TNPO3, TONSL, TOP1, TPT1, TPX2, TRMT112, TRRAP, TSEN2, TSLIG1, TSR1, TSR2, TTC1, TTC27, TTI1, TTI2, TUBB, TUBG1, TUBGCP2, TUBGCP5, TUBGCP6, TUFM, TUT1, TXN2, TXNL4A, U2AF1, U2AF2, UBA1, UBA52, UBE2I, UBE2M, UBL5, UPF1, UPF2, UQCRH, URB2, USP39, UTP15, UTP20, UTP23, UTP25, UTP3, UTP4, UTP6, VARS1, VCP, VMP1, VPS25, VPS28, VPS29, VPS52, WARS1, WARS2, WDR12, WDR3, WDR33, WDR36, WDR43, WDR46, WDR5, WDR7, WDR70, WDR74, WDR75, WDR77, WEE1, XAB2, XPO1, XRCC6, YAE1, YARS1, YARS2, YRDC, YTHDC1, ZBTB11, ZC3H3, ZC3H4, ZMAT2, ZNF335, ZNF830, ZNG1E, ZNG1F, ZNHIT2, ZPR1
